Paper: PMC6267430
Source: Rummagene, which extracts columns of genes from supplementary tables. Genes are given as human symbols even where the study used another organism, and not in the table's order.

Column: toxins-10-00482.nxml--Genes
Caption: [69], and synthesized by Invitrogen Biotechnology Co., Ltd. (Shanghai, China), which are listed in **Table 7**  Sequences for real-time PCR primersMUC2ZO-1OCLNCLDN2CLDN3β-actin
Genes (5): CLDN2, CLDN3, MUC2, OCLN, TJP1
